Paper: PMC9822106 (part 67 of 178)
Source: Rummagene, which extracts columns of genes from supplementary tables. Genes are given as human symbols even where the study used another organism, and not in the table's order.

Column: pcbi.1010761.s009.xlsx-Epi_GEMs-V837
Genes (47): EML2, PYROXD1, PILRB, DPY19L3, MXRA5, MANBA, ADAMTS9, KLF11, UBE2C, HOMER1, OCLN, TMCC3, PROSER3, OTULINL, FBXO42, MICA, YPEL2, AP1G2, EMILIN1, WDR6, COL1A1, TLK1, TNRC6C, SLC25A37, NUAK2, CDYL2, ETV3, ANKRD36B, CNST, MAP3K5, KRT78, RC3H2, CUL3, OXR1, EMILIN2, NPLOC4, DCTN4, ZNF275, LYRM9, KANSL2, TP53INP1, CXCL14, DUOX2, KLHDC4, ZNF136, NR2C1, FBXO38

Column: pcbi.1010761.s009.xlsx-Epi_GEMs-V838
Genes (42): ACSM3, PPP1R3E, LARP4B, PLA2G2A, SYNE1, MEGF9, SYNM, PPP1R3D, PPIP5K2, NRG1, KDM2A, ETV3, MIA3, CYGB, ZSCAN16, FAR1, RHCG, DLL4, CD101, FUT4, MAP3K8, ARIH2, MORC3, LEPR, SOCS2, PPP1R35, DAPK2, BTAF1, SLCO2A1, KIFC2, TIPARP, ZC3H12A, RBM22, DTX3, INTS3, MYL9, PTPRS, KLRC4, CACNA1A, ENO2, RNF130, E2F3

Column: pcbi.1010761.s009.xlsx-Epi_GEMs-V839
Genes (43): LRRC58, WWC3, ARHGAP1, DDX51, ZNF451, RP9, SIN3B, RDH10, PLCXD1, FBXO21, ELMOD3, IL4R, REXO1, CCN5, XPNPEP3, SLC25A38, MAPKAPK2, WHRN, PFN2, IFFO1, FBXW7, CTHRC1, BAG3, REV3L, GPNMB, SLC6A16, AKR1C3, NCOA4, ORC2, GPR183, CPEB4, NUP98, RRN3, CPPED1, AKAP17A, TRIB2, VWF, TCFL5, SWT1, PATJ, SDR42E2, CCN2, ABHD2

Column: pcbi.1010761.s009.xlsx-Epi_GEMs-V840
Genes (44): TC2N, SLC31A2, THADA, CGRRF1, CENPT, OGT, CCL5, ATF3, INTS15, SERPINE2, SLC33A1, MTA2, FBXL5, ATP2B1, SGSM1, ETNK1, SNAP47, SYNE1, RARRES1, FST, CNEP1R1, PITPNC1, RHEX, SLC8A1, RAB11FIP1, MTREX, NFAT5, TCF4, TMTC1, TGFBR3L, FBRSL1, NCOA1, THUMPD1, CYSRT1, HERC5, DNAJC5, SDR42E2, XPO1, VHL, ZIK1, QRICH1, NTNG2, DERL3, ARL4C

Column: pcbi.1010761.s009.xlsx-Epi_GEMs-V841
Genes (46): PLEKHG3, PITPNM1, LRCH3, CRABP1, NPRL2, YOD1, C9orf72, SPAG9, AQP9, SLC25A26, IFIT2, POLR1F, MPZL2, SLC36A4, USP36, WIPF2, MTO1, ZNF420, TMEM33, KIF21B, ERN1, UBR3, QRICH1, TRAFD1, NID1, CDK11B, TRIM46, NEIL2, STXBP3, TAOK2, TANGO6, CSAD, STRBP, YTHDC2, CD55, FXYD1, STATH, CXorf38, VPS13C, PRPF18, ZNF551, PRDM1, EREG, EIF4E3, FAM110A, N4BP3

Column: pcbi.1010761.s009.xlsx-Epi_GEMs-V842
Genes (43): DGLUCY, CASP2, CAMK2G, ZNF587B, ACLY, ZFHX3, FMO4, MTMR9, ZNF155, RASD1, OGG1, FOXK1, NFYA, SOX18, BCL2L1, ZNF248, ABCB7, ZFYVE16, CCDC32, METTL8, MAP3K5, ZNF441, WAPL, CCDC18, PATL1, ZNF347, SOX17, PABPC1L, ADNP2, PIAS3, CDS2, ZNF107, S1PR3, SLC16A4, PPP3R1, IGFBP4, CD36, SPINT1, FAM199X, RPS6KA3, PLEKHH2, AP1G1, TBC1D15

Column: pcbi.1010761.s009.xlsx-Epi_GEMs-V843
Genes (45): CHD1L, ZNF646, PM20D2, ZNF354B, MAST3, BTN2A1, CPT1A, PPP2R5A, CMC1, HSPA1B, SBSN, SUPT6H, CDK12, ETFDH, GPAT3, ZFP14, C12orf76, UBE4A, ADA, MLLT10, STX1A, METRNL, BAMBI, CES2, ESAM, KLF7, SNCA, GCC1, TENT2, SLC25A36, NIBAN1, CCDC28A, CNTNAP3B, STRN, KCTD2, ARID3A, ARID3B, ICA1, ENHO, LPCAT4, PARP12, GALNT2, ARL11, TRPM7, USP9X

Column: pcbi.1010761.s009.xlsx-Epi_GEMs-V844
Genes (44): IGFBP2, ZNF101, PPFIA1, GGA3, ACSS2, SHISAL2A, LIM2, SRGN, DICER1, SESN2, MTHFSD, WDFY3, IFIT5, RSAD2, HMGCR, FCRL3, SLC9A9, SEC24A, RHOT1, SPTLC2, CNST, CRYZL1, TRMO, IRF8, AK9, PRKAR2A, CLASRP, HACD1, CMTM8, APOL2, HECA, DNAJC10, SMAD5, ACYP2, MAVS, STK32C, TRMT1, GTF3C1, STK38, TDO2, KIAA0930, IL13RA1, GNAQ, SUN1

Column: pcbi.1010761.s009.xlsx-Epi_GEMs-V845
Genes (48): PHTF2, THRA, USP53, STEAP2, DCAF1, BORCS5, PHF3, FBXO48, SUGCT, DBF4B, AGK, MALT1, GLYR1, CYGB, CCL2, PDE1B, ADHFE1, USP32, ZNF638, RNF135, UBE2W, GIMAP7, LEMD3, GPANK1, YTHDF3, PLCXD1, H2AC25, NECTIN2, HSPA1L, STK38L, EPHB6, ZNF585A, POLG, CCNT2, TRIM59, DSE, NISCH, CEP192, STX17, RC3H2, RNF6, PIM2, RIGI, LOXL1, UAP1, SLC6A6, COL15A1, SLC30A4

Column: pcbi.1010761.s009.xlsx-Epi_GEMs-V846
Genes (47): RXRA, CCDC97, PRKAB2, ANGEL2, FNDC3B, SLC10A7, SYTL3, REV3L, NCDN, B3GNT7, VCPIP1, THAP2, SHPRH, NABP1, CEMIP, MILR1, GADD45G, SLC9A9, SIPA1L3, TXNDC11, NEDD1, ARHGAP27, TFPI2, ODAD3, SEMA4A, GPAT4, FXYD1, CRLF3, AGGF1, CGRRF1, NCBP3, USP36, TRUB1, CNOT8, SLC35E1, CPPED1, CDC42EP4, INO80D, RLN2, NOSTRIN, IGFBP3, B4GALT1, ARIH1, LDLR, RPL23A, LAMC1, SFI1

Column: pcbi.1010761.s009.xlsx-Epi_GEMs-V847
Genes (44): FAR1, SNX27, FOXN2, KBTBD3, TCN2, SMURF2, APOM, CHMP6, PTGIR, AKAP17A, SORD, ELL2, ZNF395, SGMS2, ASAH1, LTBP4, THEM4, DDI2, GSK3B, COG8, NICN1, FBXL17, ZCCHC8, TAF4, SLC38A9, POSTN, EBLN2, SLC45A3, RBM41, TBC1D15, PRRT2, RXRA, PIDD1, C2orf68, PAFAH2, HERC1, CNOT6, MAPK8IP3, NCOA2, LUM, KLK1, ZNF284, PTPRN2, VCAM1

Column: pcbi.1010761.s009.xlsx-Epi_GEMs-V848
Genes (44): TNRC6C, TPPP3, SENP5, CD70, CNOT4, KIAA0513, PBX3, IGFBP4, ARHGAP27, OSTM1, DDX10, RNF41, TAMALIN, CEMIP2, CRCP, SF3A2, TM4SF18, PARP10, COL17A1, HERC6, TRMT1, CMTR1, SOCS5, DBF4, DUSP22, PDGFRL, SERINC2, BDP1, BLTP3A, WDR6, NECTIN2, PIK3R5, CDK12, EIF5AL1, B3GAT2, SYCE1L, LMNB1, GNA15, TRIB1, NFKB1, NF1, ERAP1, KIZ, NISCH

Column: pcbi.1010761.s009.xlsx-Epi_GEMs-V849
Genes (47): ATP2B4, TUG1, MAP3K5, PLPP5, POFUT4, PLEKHG2, UBXN2B, ARRDC4, ZNF569, PRPF18, CADM1, GMPR, NLRC5, XKR8, TNRC6A, DSTYK, GBP3, PATL1, ATG13, AKT2, ACACB, PIF1, PUS7L, PLEKHA2, ELL, CPEB2, STARD3, CDKAL1, THUMPD1, EIF2AK3, IRAK4, METAP1D, MIS18BP1, CNKSR3, CRTC2, KCNMA1, RAPGEF1, RRP12, AKAP7, NCCRP1, GSAP, SNX20, PPP2R5A, CDA, RAP1GAP2, RAB33A, ELP2

Column: pcbi.1010761.s009.xlsx-Epi_GEMs-V850
Genes (47): C12orf60, NT5C2, ZNF445, PRR14, RASSF7, TRRAP, GLMN, SLC7A6, TBC1D31, CABIN1, ZBTB38, ZNF76, KAT8, E2F5, SPAST, CD34, DHX57, NUP58, SULT1A1, SGSM3, ZNF770, GALNT6, ACOT7, USP28, TRIM41, ZDHHC18, ISG20L2, SOCS7, TMX3, SAMD4B, ATP8B2, PPP6R1, STARD4, KLHL21, C3orf38, CHORDC1, ARSA, CITED2, ZNF566, TAOK2, KDM6B, NCK2, RINL, C2CD4B, IER3, KLHL9, MIA2

Column: pcbi.1010761.s009.xlsx-Epi_GEMs-V851
Genes (45): ZZEF1, TSPOAP1, NIPBL, KIAA0513, BBS9, CCPG1, INTS6L, TSPAN13, TPSB2, PCMTD2, ADGRE1, SETDB2, CD80, CXCL3, NSUN6, MORC3, ZNF562, BTN2A1, PTGES, NBR1, PACS1, VPS50, CCDC174, MEMO1, PBX2, TMEM65, AMN1, TAOK2, ANKRD27, RNF44, ATG13, HUS1, FAM3D, ZNF813, SMAGP, RNF146, CCDC3, SH2D2A, ANKRD42, ZNF518A, RBM48, RAB9A, ZFHX3, FGFBP3, RAB5B

Column: pcbi.1010761.s009.xlsx-Epi_GEMs-V852
Genes (47): ENO3, DUSP16, RBBP5, FBXW7, DSC3, SLCO2A1, ELF4, RHBDD1, NFKB1, RBSN, TSLIG2, ASNS, MED29, CDK6, ZNF354B, KIDINS220, ZNF426, BNIP3L, TRMT10C, ACAD8, LTC4S, SEC24C, IRF2BP2, ZNF277, ZNF2, CHKB, ACTL8, SPINK2, DBF4, SCO2, LASP1NB, RRP12, OXSR1, CNTNAP3B, AFTPH, BTN3A3, HDDC3, SSBP3, BEX5, CD226, USP53, ATP11B, CNBD2, PSTPIP2, FHIP2B, RAB3GAP1, SERPINH1

Column: pcbi.1010761.s009.xlsx-Epi_GEMs-V853
Genes (44): LAMB1, BMI1, TAOK1, PLCG2, TUBB6, MTREX, BLTP3B, TTC9, RBM10, IFIT1, ZDHHC6, TUBGCP2, NEIL2, BCL2, GTPBP2, HYCC2, MAFK, ERGIC1, MAP4K2, WDR76, CDKN2AIP, CRIM1, TRIQK, BLOC1S6, TRIM33, RHOT1, ASB8, CPNE5, ZNF142, C11orf71, SYMPK, PLXDC1, RCAN1, PRR4, ATXN3, GABARAP, RNFT1, MED13, SLC4A7, HIPK2, ARHGAP26, ARHGAP27, MIEF1, CSF1R

Column: pcbi.1010761.s009.xlsx-Epi_GEMs-V854
Genes (45): MINDY2, KLF7, RCHY1, KAT8, ETNK1, FCRLB, IL1B, HOMER1, DIS3, NCOA3, MYO5A, LINS1, HSPB8, AQR, TYW5, MCM3AP, KLF11, ANKRD13A, CLASRP, CENPT, ZNF14, HECA, GAN, QSOX1, WASHC1, IRF5, IER5, DLG4, MICAL3, SNX29, GEMIN7, KIAA0040, WNT10A, TGM1, COL9A3, NPC1, UBLCP1, OTUD7A, KIAA0930, MAP3K1, SLC7A5, ADAM12, SEMA4A, PIGG, TRIB2

Column: pcbi.1010761.s009.xlsx-Epi_GEMs-V855
Genes (45): MAFK, TASOR2, JOSD1, MIGA2, ZNF121, ORAI2, INO80D, STK39, SERPINF1, NFYA, ZNF282, TULP4, ABCD1, GSPT2, AKAP8, PREPL, GDF15, VWA1, C18orf32, HERC3, PIGA, ITPR2, ARIH2, HPGDS, CLEC2D, AGK, TTC21B, HMBOX1, PARD6B, SBNO2, FAM25A, MCAM, SLC30A4, ATP6V1A, ACLY, SULT2B1, SIN3A, COL4A1, FAM24B, DHFR2, MCPH1, PTAR1, CABIN1, CCDC174, BRF1

Column: pcbi.1010761.s009.xlsx-Epi_GEMs-V856
Genes (45): PPFIBP1, FOS, ZNF84, PRR14L, CDCA7, SPMIP8, IGFBP7, MARK2, SNX27, ERRFI1, CWF19L2, DPP8, PREPL, INSIG1, KIZ, CLASP2, STEAP2, PDS5A, FAR1, PIK3C2A, NOP9, ADAMDEC1, PRMT9, ZFR, CCDC144A, MKLN1, ADGRE1, IL2RB, LTB4R, TTC22, SOX9, MDM2, HOOK3, AXIN1, KRT6C, ZNF544, GLCCI1, GBP3, BRD1, PILRB, CCDC14, CCDC88A, STS, METTL4, PLEKHA2

Column: pcbi.1010761.s009.xlsx-Epi_GEMs-V857
Genes (44): DUSP2, CEBPA, ITM2C, CNOT4, MAGEH1, CLEC16A, NBPF12, CATSPERG, YTHDF1, ZFAND2A, PPP2R2B, MAML1, FURIN, FLVCR1, HIF1AN, LRRC14, KRIT1, CCDC50, POLR2A, ZNF333, TSPAN7, ANKZF1, NUDT16, KLHL28, SGK3, RPTOR, USP20, RANBP2, MSL1, PRPF39, ARID4A, CFAP20, USP7, ITCH, RP9, RABL2B, STAT2, KIN, TMEM45A, RBM48, LRBA, YBEY, ZNF280D, RIT1

Column: pcbi.1010761.s009.xlsx-Epi_GEMs-V858
Genes (47): CUL3, USP25, ABCB7, AREL1, PCGF3, PRKAB2, MGA, CYP3A5, DPYD, IER5, AKR1C1, ELAPOR1, ZBTB43, TRAPPC11, MAPK11, SERPINB8, FBXO34, FUOM, DGKA, DPY19L3, ZSWIM4, SETDB2, MFHAS1, SCAI, TAF6L, ZNF684, ZNF770, TOB2, SESTD1, ARPIN, SH3YL1, GPR132, PPP1R10, METTL8, MDC1, INSR, RALGDS, HPS1, ANKDD1A, TACC3, CTSG, MCM7, ISG20, CEMIP2, KIAA1958, SGSM3, PHF8

Column: pcbi.1010761.s009.xlsx-Epi_GEMs-V859
Genes (45): URGCP, N4BP2, SEMA4A, ACAP3, CD38, NBL1, SLC25A20, L1TD1, APAF1, COG5, GEMIN7, CRTC3, EPG5, BCAS4, SPOPL, TRAPPC9, ZNF280C, KANSL1L, KCTD13, SMAD7, UBR5, CTCF, SGK3, CD55, H2AX, FAM221A, SNX14, TANGO2, ZDHHC18, KIAA1328, ORC4, NT5C3A, GTPBP1, NUP98, PRKRIP1, DCP2, RUNX3, TMEM80, FBXO9, XRRA1, HTT, SPHK2, TPM1, NCF4, PDZK1IP1

Column: pcbi.1010761.s009.xlsx-Epi_GEMs-V860
Genes (45): USP24, ZSWIM4, ZNF761, SLC31A2, CUL2, PBRM1, H6PD, RC3H2, KCNA3, UNKL, SMG7, SLC25A38, CKAP2, CAMK1D, ZNF426, SNAPC1, HS3ST3B1, DMXL2, CAPG, TMEM106A, S1PR3, PHF21A, ARRDC2, SLC9A9, PLAGL2, SWAP70, HAUS3, PDPK1, TSC22D1, CHD3, TMCC1, RB1, CNOT9, KLF2, RBM12B, EIF2AK3, RARRES1, MALT1, OAS3, C6orf132, SULF1, SLCO3A1, SLC9B1, ZNF687, PRKAA1

Column: pcbi.1010761.s009.xlsx-Epi_GEMs-V861
Genes (44): SLC33A1, GAN, NEXN, MED13L, MCTP1, PIGG, PUS7L, CEBPA, CCDC174, ZMYND8, FUCA1, HSP90AA1, GBP1, SHTN1, ARL14EP, MICU2, ZNF512, COL1A1, HHEX, SLX4, CPM, ZNF524, USP20, KIN, AKT2, DNAJC5, ZNF891, ARHGAP1, EIF3C, ZNF256, ZC3H6, UBE2Q1, UBLCP1, HPSE, AKAP10, LPGAT1, HSD17B7, XPO6, TRAFD1, RTKN2, SEL1L, POLD4, MED13, PARP16

Column: pcbi.1010761.s009.xlsx-Epi_GEMs-V862
Genes (45): NRP1, KDM3A, AREL1, NOTCH4, RDH5, EPHA4, TOP2A, CRACR2A, PTGES, FAM91A1, CLDN11, DHX58, TRERF1, HSD11B1, FOLR3, SEC24B, AGO3, TARBP1, HACD4, MAP4K5, TPRN, ZNF10, MBOAT7, CSNK1G3, ABCA5, TMEM91, CCNY, ATXN2, BNIP3, PRRT3, CLN8, SCAI, TUT7, SLC5A3, REL, MUC4, ITM2C, CBLB, SLC25A36, SEC16A, NR4A1, TCF7L2, SLC6A6, BOLA2B, AZI2

Column: pcbi.1010761.s009.xlsx-Epi_GEMs-V863
Genes (47): MICU2, EFR3A, CCDC7, TMEM167B, FHL1, CD177, ZNF224, ARHGEF6, CWF19L2, LYN, ADPRM, NHERF2, IRF5, CTBS, RNF24, CR1, ACTR3B, UACA, FST, MKLN1, GGA2, PPP1R15B, CMC1, FOSB, LYST, MRGPRF, CEP57, ZNF787, MICA, CUL4A, SPAG9, TFCP2, OCLN, DHX38, CBFA2T2, ZMYM5, EML4, VAMP4, SAMTOR, SPG11, HCAR2, RAB3GAP1, TDP1, COG1, SETD2, UBE2Q1, GPALPP1

Column: pcbi.1010761.s009.xlsx-Epi_GEMs-V864
Genes (42): RNF103, FBRS, ZSWIM6, PDK1, RAB4B, RHOU, EREG, KLK8, USPL1, ACLY, ABCA5, SNX14, ORMDL3, GALNT7, MYH11, PHLDA1, ZNF570, RNASE1, ZNF800, C12orf60, LTN1, NAA25, NPAT, EPHA2, LIMK1, TENT2, GEM, ARHGEF7, PDP1, SETD4, MT1M, ADNP, CEP192, HYCC1, S100P, S100A9, MPRIP, ATXN3, SPATA20, ZFAND4, ZNF461, TARBP1

Column: pcbi.1010761.s009.xlsx-Epi_GEMs-V865
Genes (45): PLA2G6, XYLT2, FOXP4, SBF2, GPR68, THAP6, LPAR2, BACE2, AP1AR, CDADC1, PODXL, POLR3E, GPANK1, RBSN, KAT7, ABR, KRT86, TPCN1, DIAPH2, CC2D1A, S1PR2, ITGA5, PPP1R9B, TBC1D20, POLG, THEM4, P2RY11, CCNY, ETNK1, WHRN, XIAP, RFX3, TATDN2, AFAP1L2, CYP3A5, ACER3, ARID4A, CAV2, APMAP, OTUD5, TBC1D15, COCH, ANKZF1, ABCC1, SOCS2

Column: pcbi.1010761.s009.xlsx-Epi_GEMs-V866
Genes (43): ZNF12, TRIM33, ASB8, CALCOCO1, TAF1A, DAAM1, FLOT2, RAPGEF3, RGS14, ASB7, SLC11A1, BMPR2, UPP1, KRABD2, CUL4A, HDAC9, DEPDC5, ITGB8, ZBTB37, ABHD17A, IRAG1, HDAC4, DYNC2I1, NOTCH2, GGA2, NOTCH3, UCN, NR2C2, ZFX, CLN8, SLC36A4, SLC7A6OS, ARID3B, MGLL, DXO, SNX13, HERC1, VPS36, HIPK2, TMEM127, VPS37B, CLCN6, CD248

Column: pcbi.1010761.s009.xlsx-Epi_GEMs-V867
Genes (46): ZNF256, SMAD5, NFKB1, WDR83, NF1, RAI14, SMPDL3A, NUDT17, ZNF431, ANKRD13A, KIAA0040, ATP10D, TUBB4B, NCBP3, IRAK3, TAF13, MTFP1, SERINC5, EID3, TLE1, FADS3, AKT3, DHX8, DRAM1, CHD8, SAMD10, SGK1, SLC25A44, DENND2D, ZNF287, RFX7, ANGEL2, PRKACB, ARL5B, LENG1, FAM91A1, ARID4A, PRPF18, CPPED1, CCDC191, ZNF211, F5, C2orf69, RPAP2, WDR76, NPEPL1

Column: pcbi.1010761.s009.xlsx-Epi_GEMs-V868
Genes (44): NAF1, ETV3, COQ7, HELLS, KIAA0513, DDX60, TRIOBP, AGMAT, EPB41, ADH7, FBXO11, PRDM8, NCOA4, INTS8, ABHD3, CKAP4, TRIM23, VAMP4, SLC7A6, CCDC28A, PER1, MSH3, MRTFB, FBN2, PMS1, TNC, MLLT6, ANKRD42, IL1RN, TNFAIP6, SLC30A7, STK39, SENP1, LTF, CCDC174, ZBTB38, PHC1, RRN3, GPD2, APOD, CD55, COG3, OGG1, AGPAT3

Column: pcbi.1010761.s009.xlsx-Epi_GEMs-V869
Genes (43): TRIQK, MYD88, RBP7, UBR2, SP1, RPA4, TMEM182, HDAC7, ZNF571, PRRC2B, MUCL1, DLG1, LRCH3, CENPC, SEMA6B, SUPT20H, ABLIM1, QRICH1, ABHD17A, TRMO, FHIP2B, RBM41, PDK3, GNS, NCOA4, AURKB, NICN1, URGCP, EGLN3, STYX, RRN3, H2BC5, JMY, ZNF527, PRKCE, MTUS1, ULK3, TAPT1, KMO, C6orf47, USP9X, ZNF431, CSF1

Column: pcbi.1010761.s009.xlsx-Epi_GEMs-V870
Genes (45): EHBP1L1, RMND5A, A2M, CUL4B, FIZ1, ZNF234, NCK2, TCFL5, MYL9, CENPL, PHAF1, TRIM11, HECA, SAMSN1, TRPV2, DDX3Y, JADE1, GIMAP8, RETREG3, TMEM127, ZNF891, ABCC10, WDR6, DRC12, PPP1R3B, NEIL1, TRRAP, AASDH, FBXO34, CDK11B, SERTAD3, GOLGB1, RIMKLB, BLOC1S6, EBI3, KLF7, HOPX, C9orf72, KAT2B, SESTD1, PLPP5, SOS1, ABLIM1, PEX1, STAG1

Column: pcbi.1010761.s009.xlsx-Epi_GEMs-V871
Genes (47): INTS8, FCN1, NSG1, FBXO31, TPM2, NRGN, TUBE1, DIS3, LMTK2, MMP9, BAG5, PABPC1L, SLC7A5, CDC14A, PELI1, TCTN3, FMR1, RTP4, RAB27B, ACSS2, CAMK2D, SLC33A1, RBSN, ANKRD44, SLC16A6, HHEX, PPIF, ORMDL3, RSAD2, USP22, ANPEP, DGKA, FAR1, AKAP7, UBE2Q1, LPCAT2, KAT6B, ERAP1, LRRC8C, ZNF385D, MARF1, SLF1, VPS37B, CAMK1D, ARK2N, OBI1, AGAP6

Column: pcbi.1010761.s009.xlsx-Epi_GEMs-V872
Genes (46): TM6SF1, H2BC11, SORL1, PDS5A, STXBP3, UHRF2, GALNT10, S100A4, TOP2A, WWP1, KCNK6, FBXL20, WWP2, YTHDF1, RPAP1, TIGD1, ZNF557, CUL4B, SARM1, MRPS31, BLOC1S3, PRPS1, VCL, ATXN3, CAMK2G, NRL, GPR137B, POLR1F, GPS2, MBTPS1, PDGFA, AMPD3, KDM2B, NT5C3A, ZNF282, PCLAF, RAP2C, TMEM80, CLDN14, ZDHHC21, SMPD1, SLFN13, MCAM, FCRLB, PSPC1, MALL

Column: pcbi.1010761.s009.xlsx-Epi_GEMs-V873
Genes (42): AGFG2, RRAD, NFKBIB, TSLIG3B, ZSWIM8, PLAG1, SERTAD2, UBE4A, GSE1, DHRS3, LIMK1, PIKFYVE, NR4A2, ZNF44, NQO1, MR1, PFKFB4, RBMXL1, ATXN7, AREG, ZNF148, INO80D, FOXN2, SLC16A11, KIAA0825, MX2, FDCSP, BRF1, RHBDF2, PPM1N, STK11, POLRMT, MPZ, MEMO1, PNPLA8, MBD5, N4BP3, PHF12, AHI1, ZNF264, NSMAF, IGFLR1

Column: pcbi.1010761.s009.xlsx-Epi_GEMs-V874
Genes (45): AHNAK2, ZNF707, ZNF148, SP3, ELF4, ASB7, SLC60A2, MSLN, TRAPPC8, NECTIN2, CDKN1A, UFL1, OBI1, ARMCX3, NUP98, GLYR1, SFSWAP, HIPK2, CDK5R1, PBX4, PTPRG, GRAP, ZFHX3, SOD2, NSMAF, RNF44, KIF2A, SLC7A7, RASSF3, OSBPL11, SLC2A11, ZBTB34, C3orf62, NBPF19, ZMYM6, DCAF8, OLIG1, STAT2, CCN1, TMED5, SGMS1, SELENOP, CD55, GLE1, TOP2A

Column: pcbi.1010761.s009.xlsx-Epi_GEMs-V875
Genes (44): SLC7A11, ISG20L2, POLL, CCNYL1, TDRD9, TK1, ZNF230, SP4, GGT5, ZBTB11, TARS3, ANO9, NOTCH4, SERPINH1, AQR, DCAKD, TMEM116, MMP9, ZNF770, STX16, ADAMTS6, SPATA33, LGALS8, RASSF7, CCDC174, NR2C1, ANXA3, VPS53, ZNF91, ZCCHC10, GATAD2A, GZMK, CCNT2, TMEM41B, SETD4, GCLM, CRIM1, MFAP5, RBM43, FAABTP, PBXIP1, ANKRA2, GXYLT1, METTL15

Column: pcbi.1010761.s009.xlsx-Epi_GEMs-V876
Genes (47): AP5M1, ZNF324, CTDP1, VPS13D, FBXO11, GPR183, TNFRSF18, SOCS2, TRAPPC8, TOR1AIP2, ZNF589, PPIL2, MX2, SPSB2, ATR, GATAD2B, UBN2, GTF3C1, HECA, F8, SBNO2, AGA, ANAPC1, TRAPPC10, NXF1, ZNF487, FLT4, RRAGB, SCAMP4, UACA, LGMN, LIN37, ZNF451, BOD1L1, CCDC50, GPX3, HAUS2, CD40, SMAD4, LYRM1, ARL4C, CENPB, NLRC5, CUL5, RESF1, CXCL11, GEM

Column: pcbi.1010761.s009.xlsx-Epi_GEMs-V877
Genes (38): MTO1, IL1R1, AKR1C1, DIABLO, NLRP1, ADPRM, ALKBH6, RPA1, FCGBP, ZNF414, TWIST2, SPAG9, TUBGCP4, TBC1D20, IGSF8, ULK3, TMOD2, ZNF284, LTC4S, TMED5, PIP, TSHZ2, GPR68, PPM1N, COL9A3, H3C10, EML2, TMEM168, UFL1, DUSP28, GZF1, POLG2, NCOA6, MLXIP, ANKRD28, WASHC4, ABHD14A, SMC1A

Column: pcbi.1010761.s009.xlsx-Epi_GEMs-V878
Genes (43): SLCO3A1, KANSL1L, GALNT1, FBXO9, ZNF577, GPR146, S100A16, MYLIP, CTSZ, MTERF2, PCNX4, CKLF, NEK7, RENBP, RANBP2, CKB, NOTCH3, SLC35E2B, SERPINB2, MCEMP1, PLEKHA2, PCGF3, CSGALNACT2, USP33, MMP2, LENG8, LTA4H, ALG12, CNFN, TRAFD1, LACTB, BBS2, FZD3, SMC1A, ZFP90, RRAGB, PLCXD1, SLC18A2, MORN3, IFT38, ZNF107, YJU2B, CDK13

Column: pcbi.1010761.s009.xlsx-Epi_GEMs-V879
Genes (46): MMS22L, SERPINB9, NR4A1, C6orf136, FLCN, ALG6, RNF6, SLC35E1, SP2, FCGBP, EGR1, STRIP1, TRMT2B, BCL2L11, ARL11, NMB, SPRR2A, TIAM1, CRADD, VPS45, TNKS2, ANKRD49, SEC16A, TAB2, TAPBPL, MKLN1, NCF1, PLEKHN1, THAP12, FSTL1, OLFML2A, ZBTB7B, PPP6R3, PIGG, RAB8B, WDR5B, PLK1, LACTB, ID2, KSR1, ORC2, IL6ST, MANBA, MSI2, ZKSCAN3, NECTIN4

Column: pcbi.1010761.s009.xlsx-Epi_GEMs-V880
Genes (45): LGALS7B, FRAT2, NUP153, ZC3H18, SLC36A4, ZNG1B, DHX37, MGA, TGM2, SLC25A44, C2orf76, LDLRAP1, CKM, TUBB, B3GNT2, RAB9A, SLC17A5, PNPLA6, PTAR1, CA13, DAPP1, PNPLA2, GPAT3, PGLYRP2, KIAA2013, GALNT11, LBH, COP1, CCND2, TNFSF10, NAB1, ANKRA2, ZNF75A, NPTN, JUNB, HGS, POU2F1, ICA1L, OAS2, FBXW4, CORO1C, SESN1, CIMIP2B, GPD2, STK38

Column: pcbi.1010761.s009.xlsx-Epi_GEMs-V881
Genes (46): GNA13, ECHDC2, MCM3AP, BMP2K, OAS1, SPINK5, HAMP, H6PD, XPO6, MAML2, LMO7, MYC, DCP2, CHUK, AKAP8L, MYL9, VPS36, RNF130, EPG5, SNX13, PLCE1, SENP5, BPGM, TAS2R4, R3HDM2, AVL9, KIF1B, NR4A3, PCDH9, GXYLT1, NADSYN1, SKIC3, FURIN, RFX3, SC5D, SLC8B1, H3C10, SOCS1, EEIG1, FFAR2, DCLRE1C, FAM91A1, TSLIG3C, STAM2, RAD1, FGD3

Column: pcbi.1010761.s009.xlsx-Epi_GEMs-V882
Genes (43): STK38L, BCL9L, ACLY, MCM3, VHL, SLC12A6, OTUD1, OLFML2A, ACER3, AP2B1, DGCR8, GAS6, NEO1, HCFC1, CCDC80, EXOC2, CUL4B, RNF24, KBTBD2, IL6ST, SUPT6H, GALNT10, DBT, MICA, MGST2, PDLIM3, ATF1, MMP19, EXTL3, TSHZ1, CGAS, ENPP5, GARRE1, SORT1, CHD8, PGAP6, TRIB1, RNF113A, OGFRL1, TAF8, NF1, DOCK10, SNIP1

Column: pcbi.1010761.s009.xlsx-Epi_GEMs-V883
Genes (46): NTRK2, SC5D, OTUD5, KRT4, XKR8, RAMP1, MBD6, TSHZ3, IPMK, CTTN, HOOK3, RAB3GAP1, IGFL2, MGLL, SMCHD1, TNFRSF21, ZNF91, TCTN3, GALT, MIIP, UGDH, ST3GAL2, FBXW4, SGPP1, MX2, LTN1, ZNF611, ATP7A, IKBKE, NCOA3, GRAMD4, ZSWIM9, AGGF1, NCOA2, BROX, CTSW, FLT1, AKTIP, CENPT, DENND4C, BAG5, TREM1, GABARAP, GSDMB, MUCL1, TUBGCP4

Column: pcbi.1010761.s009.xlsx-Epi_GEMs-V884
Genes (43): ZNF248, KLK1, TXNIP, NUP153, ZBTB1, KMT2D, SFRP2, TPP2, ATOSB, SP4, SNN, FGD2, FAM111A, PTGDS, PIK3CB, HSPH1, NT5C2, RABL2B, ATP6V1A, STARD3, RPS6KB1, ARB2A, PTAR1, FAM219B, IL1A, SLC71A2, TMEM65, MGP, TIMP2, DENND4A, TSPAN4, AMMECR1, CACUL1, SECTM1, ARID1A, MTREX, DYNC2I1, CCDC82, SLC2A1, ENPEP, TRIM11, TBC1D25, UBA1

Column: pcbi.1010761.s009.xlsx-Epi_GEMs-V885
Genes (44): ADAT2, CCND2, CCDC14, APBB1, ANKRD27, PAQR7, RAB29, SLC43A2, CD302, KANSL2, NRDE2, CGAS, ACYP2, SSBP3, REV3L, ALDOC, POMT1, ORAI2, CIC, DYRK2, PRKAG2, MMP3, COLEC12, CHST15, IGFBP5, PDE7A, SMAGP, CLIP4, H1-4, BICDL1, TRMT13, CEMIP2, DBF4, THUMPD1, ZBED5, TMCO6, RPUSD2, PYROXD1, ABCA1, PBX3, ZC3H12A, SEMA4F, TRIM11, DUSP4

Column: pcbi.1010761.s009.xlsx-Epi_GEMs-V886
Genes (46): FBRSL1, NELL2, GNAO1, LUM, ZNF217, THAP7, SUZ12, AARSD1, GXYLT1, POC1B, DYNC2I1, DENND3, DGCR6, C6orf132, PGF, TRIM59, STN1, MYSM1, OXSR1, FCRLB, SPARC, CCDC186, HOPX, ZNF562, NDE1, GPR27, IRAK1, CREB3L2, TASOR, KDM5C, XPO1, RRAGD, XPO7, MYO15B, HMGCR, ACSF3, ZNF680, NKG7, ZNF134, SPATA13, SEMA3C, CERT1, PIF1, COQ7, RNF168, SGK1

Column: pcbi.1010761.s009.xlsx-Epi_GEMs-V887
Genes (45): ZNF318, POMT1, PANK3, UACA, FUCA1, RCBTB2, KDM3A, RAB8B, ZDHHC17, EFEMP1, CNPPD1, NCOA2, DDIT3, PIP5K1B, TNFRSF1B, CYRIA, AMN1, WDR37, ZNF740, B3GAT2, ANO6, PAQR7, MVD, RAB2B, ABCD1, FBXO11, IGFBP4, PTHLH, UBQLN2, CAAP1, ZNF281, FRMD8, TMEM131, POM121C, TBC1D9, ELMOD3, PLAC8, MAP3K7, C12orf75, COL6A1, ZNF562, PPP6R3, ATP8A1, QRSL1, TTPAL

Column: pcbi.1010761.s009.xlsx-Epi_GEMs-V888
Genes (45): BRPF3, SCAMP4, DCLRE1C, GALNT1, EPHX2, DDX3Y, AMPD3, TMEM65, NEK5, FN1, CDK12, CCL22, ANTXR2, USP18, KLF11, PNPT1, NPAT, TRIM13, DNAJC5, YOD1, ZBTB48, GM2A, SLC9A6, THAP6, ASPSCR1, KIAA0232, ATXN2, PTX3, KLF9, TRMT13, ZNF75A, R3HDM2, RNF144B, TMEM131, CDK13, EFNA5, LTC4S, SGK3, MKNK1, ATP6V0A1, ASAP1, NFATC1, DHRS3, SYNGAP1, H2AC25

Column: pcbi.1010761.s009.xlsx-Epi_GEMs-V889
Genes (48): ZBTB33, EEIG1, CNNM2, IRF2BPL, RETREG3, ACTA1, TCF20, SUSD1, POLR2A, ANKRD52, GRK5, NADSYN1, STK38L, YY1AP1, KIN, FES, VPS37B, AFF1, RAB1B, RNF141, HSPBAP1, SUCO, TRAPPC8, YTHDF3, AASDH, C1S, ITGB8, HGSNAT, ARHGAP1, RCAN1, SMCHD1, SLC20A1, HS3ST3B1, ZNF92, CEPT1, YTHDF1, ARL14EP, TMEM63A, SMPD1, DIP2A, CYTH3, SDR39U1, EXOC4, SHPRH, POLM, CNPPD1, UPF3B, CCDC28A

Column: pcbi.1010761.s009.xlsx-Epi_GEMs-V890
Genes (46): WWP2, NELL2, MAP3K11, D2HGDH, ANKRD36, GRB10, FBXL4, PARP6, TBC1D2B, CXCL12, IRF7, PRKX, UAP1, BICDL1, LAMA3, ARHGAP11B, AKR1C3, GATAD1, MICAL1, ZMIZ1, STRN3, CCDC126, BBIP1, GPNMB, QPCT, ZNF585B, TRIM25, ARHGAP25, RPUSD2, DDX60L, KIN, ZNF420, STAG3, SLC39A8, ATP13A2, ST6GALNAC6, JSRP1, ELK3, VHL, ZNF800, PCBP3, IRAG2, PYROXD1, RALGAPB, ANGEL2, ESYT2

Column: pcbi.1010761.s009.xlsx-Epi_GEMs-V891
Genes (47): KICS2, GZMA, ZCCHC10, CYP3A5, RFXAP, DXO, PRPF39, NATD1, AGA, SP3, SPATA33, DCAF5, STARD3, C12orf76, RRN3, CTDSPL2, OTUD7A, VPS9D1, MAP3K7CL, PAN3, NAIF1, HELZ, IFT38, CLN8, PPM1D, SLC35E2B, NADK, FUT4, GATAD1, UAP1, MMP19, GJB2, ZNF7, PPP1R21, SERPINB9, MR1, EPCIP, CXCR2, HSPA1B, TP53INP2, REM2, CYP4V2, RND1, CACNA2D3, ERO1B, RANBP2, ZNF224

Column: pcbi.1010761.s009.xlsx-Epi_GEMs-V892
Genes (42): GNPAT, CKAP2, INAFM1, SMAD4, RPS3A, GALNT2, POLR2M, BANP, METTL15, PHLDB3, BAHD1, LIX1L, RNF168, AGFG1, NFIL3, SMCR8, DUSP28, CMTM8, MRE11, DHX57, ARL5B, LIMS2, WIPF2, MYO15B, CRTC2, LIPT2, KIAA0930, BICD1, NUP160, H4C5, THADA, TNRC6A, ELAPOR1, L1TD1, EXOC4, ST6GALNAC6, KRABD5, LOXL1, GK, SNAPC1, PLCG2, LPGAT1

Column: pcbi.1010761.s009.xlsx-Epi_GEMs-V893
Genes (45): ZNF862, KRABD2, COP1, SLC25A45, ERCC5, KANSL1, UBE2Q1, SENP7, PRKRIP1, DIABLO, TIAM1, AP1M1, NFKBID, CDKN2C, CPE, TRMO, LRRC8C, ALDH1A1, VEGFA, DUSP14, KANSL1L, AGR2, RB1, ELK4, RIPK3, LAMB3, PLA2G6, ZNF107, ANKRD49, MARK2, CHI3L1, CRKL, SEL1L3, MTMR6, SLC9B1, USP10, ZNF267, ZNF638, PGAP6, SNX27, NPLOC4, MINDY1, HARBI1, NCALD, PAN3

Column: pcbi.1010761.s009.xlsx-Epi_GEMs-V894
Genes (46): RBM12B, WDR6, RBM10, RHOQ, CDC42EP3, FRMD4B, ESF1, CKAP2, ALG6, RFX1, ADAP1, GSR, OGFRL1, CREBZF, ZNF721, UGCG, ARL8A, ANKFY1, RASA1, ZDHHC18, CRTC3, GTPBP1, WDFY1, LYSMD3, L3MBTL4, GDAP2, TAPT1, SLC18B1, PTGES, ENC1, S100A14, CHD1L, SMOX, RGS1, TRAFD1, RFXAP, CD70, NPC2, VPS53, BCAS4, DPF2, GPCPD1, C6orf136, ZRSR2, MAP1LC3A, GALNT1

Column: pcbi.1010761.s009.xlsx-Epi_GEMs-V895
Genes (48): ESM1, CAAP1, SEC31B, ZNF224, ZNF431, SLC4A7, TRIB2, GLCCI1, TXNIP, CPEB2, IL1R1, ZNF253, TNFRSF18, EXOG, FAM217B, ZNF678, DAPL1, TMED5, NRAS, IL24, MRPS31, RALGAPB, FBLN2, ACYP2, DCAF5, CD96, FRYL, ATXN1, TRMT13, ZBED6, SSX2IP, EML4, TMEM86B, ZNF12, CEP85L, HOXB4, KIZ, PCOLCE, MMP3, ASAP1, WDR44, ENPP2, MDK, DENND6B, HPS3, UBE3D, CEP295, RPA1

Column: pcbi.1010761.s009.xlsx-Epi_GEMs-V896
Genes (44): PCNX4, QRICH1, CYP4F22, SH2B3, CNNM2, DGKD, ZDHHC7, TNIP3, ZNHIT6, TMCC3, SLMAP, SESN1, G2E3, MT1F, FIG4, GTF2IRD2, TXNDC11, ZBTB44, PTGDS, DIPK2B, EAF1, ARL5B, CDS2, OLFML2A, ARHGEF2, PHKG2, ADH7, KDM3B, TRMT1, SKIC3, ZMAT1, XPO1, NBR1, ZNG1E, SMAD1, NEK7, CCN1, MEGF9, FCGR2B, MTUS1, TPRN, DUOX2, ARID3B, RCOR1

Column: pcbi.1010761.s009.xlsx-Epi_GEMs-V897
Genes (41): UBE2C, NUP214, SIN3B, DUSP1, PPWD1, WRN, GNG7, CASP2, USP9X, GPANK1, RERE, VIPR1, HERC3, VAMP4, LRBA, DHX38, MSL1, ZNF678, TRAFD1, ARID1B, ACTG2, LSM14B, NBEAL2, KMT5B, UVRAG, CCNK, TIFA, PRCP, TNFSF4, SEC16A, RBBP5, NFE2L3, CCDC82, SDE2, YBEY, PDS5B, FBXO48, SLC40A1, PPIP5K2, WDR6, RAB11FIP1

Column: pcbi.1010761.s009.xlsx-Epi_GEMs-V898
Genes (46): ABL2, ANKRD17, SIN3A, SEMA3C, ARHGAP12, ZNF468, SNX14, NAALADL1, CHD1L, KAT6A, GKAP1, BCL2L1, B3GNT7, TIE1, NAGA, MICU2, EIF5A2, ZNF329, CALHM6, SMPDL3A, JAG2, NBAS, CCNYL1, ZBTB10, STMN3, ZNF700, PPP2R5E, GON4L, B3GNT2, TCF7, E2F3, ADGRF5, RRN3, RCHY1, NXF1, GAPVD1, TP53INP1, RBM33, ASPHD2, CARNMT1, AKTIP, STXBP4, VTI1A, FAABTP, ARMC7, ZNF75A

Column: pcbi.1010761.s009.xlsx-Epi_GEMs-V899
Genes (47): ZNF134, ARRDC2, CCL4, B4GALT1, TUT7, NIPAL3, SLCO3A1, TXN, UBAP1L, DDX39B, AREL1, CRY1, ATP11B, LEAP2, ENGASE, SMNDC1, TFPI, TOPORS, PRKCH, FNDC1, SYNPO, PRR4, CTLA4, APBA2, ATG13, CKAP2, ZNF169, TCF7L2, H4C16, BEX3, GSE1, REV3L, PIK3C2A, GPR68, C11orf71, TSLIG2, PGAP1, THBS1, FTH1, PLEKHM1, VPS13A, MKNK2, PHC3, CALHM2, JUNB, SHLD2, UAP1

Column: pcbi.1010761.s009.xlsx-Epi_GEMs-V900
Genes (46): SNX22, PHKB, SNRK, H4C8, CA11, DNAJC5, NPIPB15, NEDD1, CORO1C, CTBP1, FKRP, DDX60L, PHLPP2, ABR, PLEKHM1, ZNF225, PPFIA1, AKT2, ZMYM6, ZNF274, GON4L, MX2, GBP3, PRDM1, ZNF432, IQSEC1, LRCH3, SIDT2, ZNF830, AMY2B, ZBTB44, DTX3, UBE2Q1, CCDC71L, EPB42, EMILIN1, KRIT1, PIK3CB, RINL, SPTY2D1, USP49, PPM1K, MPPE1, PRCP, CDKN2D, TUBD1

Column: pcbi.1010761.s009.xlsx-Epi_GEMs-V901
Genes (44): DOCK11, CDK5RAP1, ITFG1, BAZ2B, AKAP10, THBS4, EIF3C, FRYL, MGA, EBLN2, DYRK2, EXOC4, NKD2, SBNO2, MAML2, NUP50, KPNA6, SVIL, IFI44L, RBSN, PPP6R1, CGAS, SCN1B, CP, C6orf136, MBD2, DUS2, TBC1D14, CTC1, TMEM154, HMBOX1, RRAS2, FHIT, DEFB1, RPRD1B, ARHGAP11B, CHD1L, CYBRD1, C1orf162, ZBED5, KLHL24, ARFGEF1, ESCO1, MSRB1

Column: pcbi.1010761.s009.xlsx-Epi_GEMs-V902
Genes (44): MTUS1, TMT1A, UGGT1, EML4, SRCAP, SMYD4, IFIT5, PIK3AP1, DHX8, COQ7, ZNF143, ZBED5, C12orf76, AP2B1, ZNF700, CENPV, PLB1, ZNF641, PLOD2, ZNF180, ARHGAP11B, POLM, AP3M1, HEY1, GTSF1, ASTE1, CCNT2, ELL, ZBTB43, YTHDF3, LRIF1, CRYAB, RCOR1, RBM43, TUT7, SLC39A10, CHM, SLC6A6, DIS3, ECM1, CAMK1D, GTPBP2, PDZD8, GPALPP1

Column: pcbi.1010761.s009.xlsx-Epi_GEMs-V903
Genes (42): HELZ, ELL, SETD6, RRN3, CEMIP2, ADNP, THBS1, ENG, R3HDM2, CAV2, KCNG1, CLEC14A, LSR, AP2B1, HYCC1, LPCAT2, RALGAPA1, SPRR2A, MVD, MBTPS1, ZSWIM6, RAB11FIP2, BASP1, FBXO9, SLC35E3, CC2D1A, KLHL21, DGCR2, EPS8L1, LENG1, HEATR1, ZNF606, ZNF682, DXO, CNOT4, CLDN11, MAP7D3, ABHD3, TBC1D5, BACH2, PBRM1, MZF1

Column: pcbi.1010761.s009.xlsx-Epi_GEMs-V904
Genes (41): SYNGAP1, ABCC1, CCDC142, S1PR2, WDR82, MLXIP, OGG1, POLL, ZFYVE27, NEK4, NPL, ZBTB7B, MROH1, ZNF561, TTC21A, FKBP15, N4BP1, UBOX5, TUBE1, ABAT, CHCHD6, VRK3, ATXN3, MICB, SNCG, FAM219B, ZNF331, SETDB2, CPEB2, GPD2, JAK3, HACD4, GRHL1, RAD1, RBM12B, ZBTB35, STK38L, CHML, ZNF212, ANKZF1, GALC

Column: pcbi.1010761.s009.xlsx-Epi_GEMs-V905
Genes (43): SSBP3, CRKL, ARMH3, LRRC8C, PANK4, C1orf162, HCFC2, SHC1, EDNRB, WASHC4, ITCH, PRKAG2, PER1, SRF, ACSS2, ST3GAL1, HSPA1L, TMCO6, ZYG11B, TRIM13, CASC3, FHIP2B, ZNF212, ATE1, SCAMP4, MTO1, MBD6, ABCG1, AP1G2, CMC1, FBXW4, SMC1A, FCRL3, C6orf47, PELI2, SRRT, ATP9B, ATG16L2, MIDEAS, CTSL, GPR137B, KCNE3, TNKS2

Column: pcbi.1010761.s009.xlsx-Epi_GEMs-V906
Genes (44): TSC2, HIP1R, SRF, SLC33A1, POC5, RPRD1B, HPS1, DCAF8, CYB5D2, PAN3, MNMIP1, MNT, PTAR1, HTRA3, PFKFB3, GALNT11, NEK9, DENND1A, DAPP1, AFTPH, KHDC4, PLPP1, ZFYVE16, RNF216, ARK2N, MAP3K5, ADGRG5, XYLT1, NLK, KIF22, C21orf91, UBE2Q1, SFT2D2, PPP6R3, TNKS2, ITM2C, RFWD3, LRP1, ZNF626, METTL16, KRT15, TRAK2, SECISBP2L, NPL

Column: pcbi.1010761.s009.xlsx-Epi_GEMs-V907
Genes (45): KMT2B, H2BC15, DENND1B, TOB2, LCOR, SESN3, C10orf95, PIK3C2B, RBM12B, ACOX1, NFAT5, ZDHHC7, RPRD2, ADGRG1, PRKX, TAB2, ADHFE1, ACKR4, BST1, PABIR3, AKT2, MEF2A, DKK1, NADK, TRAPPC5, ANAPC1, GOLGA8A, ETS2, SERTAD2, PIBF1, FBXO34, CWC22, STAM, NKG7, LTB4R, TRMT10C, WASHC4, CST7, ZNF785, DGKA, CLMB, HSPA1A, UBA7, DCTN4, APLNR

Column: pcbi.1010761.s009.xlsx-Epi_GEMs-V908
Genes (48): FCER1G, PALMD, RASA4, RDH10, SLC33A1, BOD1L1, SETD4, ENDOV, IL33, SPEN, MCTP1, PLPP1, NBR1, XYLT1, NPRL3, PLOD2, MTREX, HIPK1, TBC1D9, SF3A2, SYTL3, AP1M1, PM20D2, CLASRP, CTHRC1, DAB2, RANBP2, ZMYND8, HSPA1A, ERRFI1, PHACTR1, UBE4A, CNKSR3, SLC40A1, PLCB1, FRYL, AGA, PCLAF, HGSNAT, SLC36A1, KLHDC7B, NPEPL1, ANKAR, MAGIX, CCR6, IREB2, ZBTB10, ZBED6

Column: pcbi.1010761.s009.xlsx-Epi_GEMs-V909
Genes (47): RALGAPA1, NOTCH3, CLCN5, ZNF814, MT1F, AKAP10, DPF2, HECA, NECAP1, ZNF506, DGKA, RMDN2, CASD1, WDR11, HFE, PTAR1, H3C10, RFTN1, STAU2, SKIC3, USP38, STAT5A, IL18RAP, H1-4, CENPM, ZNF787, RAB3D, CHN2, RPRD2, PHAF1, CCDC14, FSAF1, PYGL, FKBP11, ABHD13, HECTD4, TRIM58, CORO1C, EREG, KANSL2, TNFRSF4, HEG1, SPTLC2, USF3, KHDC4, TFPI2, ACSS2

Column: pcbi.1010761.s009.xlsx-Epi_GEMs-V910
Genes (46): GPNMB, STMN3, SEC24D, KLHL21, NOL10, SERPING1, SH2D2A, ARL17A, TBK1, GABARAPL1, IFI44L, PDS5A, CLASRP, BCAS4, CCDC18, MEX3C, COG5, CLCN6, POLG2, SEL1L, HIPK3, ELMOD3, ZNF33A, VCL, ADAT1, KRT1, CDKN2D, CNPPD1, FKBP15, CDYL2, ZNF12, TMF1, PBX3, PHTF2, PPP1R12C, EVI5, XAB2, YY2, CNKSR3, ASNSD1, MBD2, STAT2, GNG11, INAFM1, IFI30, AGGF1

Column: pcbi.1010761.s009.xlsx-Epi_GEMs-V911
Genes (46): XPA, SCYL2, IKBKE, NIBAN2, KIF3A, SNAI3, PCYT1A, AP5Z1, TAOK2, TRIM8, TP53I11, MFHAS1, TFEB, UFL1, CAMK2G, SYS1, PLAGL1, SWAP70, MAST3, DNAJC5, UACA, MAP3K14, ZNF316, CMTM4, PPIP5K2, TMTC2, FPR1, LRRC28, STK24, C1GALT1, ORMDL3, ZNF784, PPP6R1, ENC1, FRYL, CERT1, RNF138, CNNM3, KIF2A, HNRNPLL, KANSL1L, MBD2, CMTR2, RCOR3, CCNY, LYG2
